Gene lists read by software from the paper's tables and supplementary files (Rummagene). Names were converted to human gene symbols, whatever the organism studied; row order is not kept.

Genes (16): ACTA2, MYH11, COL3A1, SLC2A10, MAT2A, MYLK, FBN1, FLNA, LOX, BGN, SKI, FOXE3, NOTCH1, MFAP5, THSD4, PRKG1
Column: v1.xml-Table_7-Gene

Paper: PMC9876736
